Paper: PMC11148386
Source: Rummagene, which extracts columns of genes from supplementary tables. Genes are given as human symbols even where the study used another organism, and not in the table's order.

Column: fimmu-15-1394438.nxml-Table_1-id_exposure; fimmu-15-1394438.nxml-Table_2-Protein
Genes (18): AGER AIF1 ATF6B C4A CFB CLIC1 COL11A2 ERAP1 HLA-DQA2 HSPA1L IL23R LILRB3 MAPK14 MICA MICB MPIG6B TNXB VARS1

Column: DataSheet_1.xlsx-Supplementary_Table_1-1-Supplementary_Table_1-1_Causal_relationship_between_circulating_plasma_proteins_and_AS
Genes (1651): A1BG A2M A2ML1 A4GALT ABHD10 ABLIM3 ABO ACAA1 ACADM ACADSB ACAN ACAP2 ACAT1 ACAT2 ACBD6 ACBD7 ACE ACHE ACOT13 ACOT8 ACP1 ACP3 ACP5 ACP6 ACTN1 ACVRL1 ACYP2 ADA2 ADAM12 ADAM19 ADAM23 ADAMTS13 ADAMTS5 ADAMTSL1 ADAMTSL2 ADGRE2 ADGRF5 ADH1B ADH1C ADH4 ADH5 ADH6 ADH7 ADIPOQ ADK ADM ADSL ADSS1 AFM AFP AGAP2 AGER AGFG1 AGRN AGT AHSG AIDA AIF1 AIF1L AK1 AKR1A1 AKR1B1 AKR1C1 AKR1C3 AKR1C4 AKR1D1 AKR7A2 AKR7A3 ALAD ALCAM ALDH1A1 ALDH3A1 ALDH3B1 ALDOB ALDOC ALKBH3 ALPG ALPP AMBP AMIGO2 AMY1A AMY2A AMY2B ANG ANGPT1 ANGPT2 ANGPTL1 ANGPTL3 ANGPTL4 ANKRD27 ANPEP ANTXR2 ANXA1 ANXA11 ANXA2 ANXA4 ANXA5 AOC1 AOC2 AP1G2 APCDD1 APCS APEX1 APLP1 APLP2 APMAP APOA5 APOB APOBEC3G APOE APOF APOL3 APRT ARF4 ARFIP1 ARG1 ARG2 ARHGAP25 ARHGAP45 ARHGDIB ARHGEF25 ARL3 ARPC1B ARRB1 ARSA ARSB ARSK ART3 ART4 AS3MT ASAH2 ASF1A ASGR1 ASIP ASPH ASPN ATF6B ATOX1 ATP1B2 ATRN ATXN3 AZU1 B3GALT6 B3GLCT B3GNT2 B3GNT8 B4GALT1 B4GALT2 B4GALT6 B4GALT7 BCAM BCAN BCAT2 BCHE BDH2 BDNF BET1L BID BIN1 BLVRA BLVRB BMP1 BMP7 BMPER BOC BOLA1 BOLA3 BPGM BPHL BPI BPIFA2 BPIFB1 BPNT1 BRSK2 BST1 BTC BTD BTN3A3 BTNL8 C1QC C1QL1 C1QTNF3 C1QTNF5 C1R C1S C1orf198 C1orf56 C3 C4A C4BPA C5 C8A C8G C9 CA10 CA11 CA13 CA3 CA6 CA8 CABLES2 CACYBP CADM1 CADM2 CALCB CALCOCO2 CAMK2D CAMKK1 CAMP CAPG CAPN1 CAPN2 CAPZA1 CARD9 CASP3 CASP8 CASS4 CAT CBL CBLIF CBLN1 CBLN4 CBR3 CCDC126 CCDC134 CCDC50 CCDC80 CCL11 CCL14 CCL15 CCL16 CCL17 CCL18 CCL2 CCL20 CCL21 CCL23 CCL25 CCL27 CCL28 CCL3 CCL3L1 CCL4 CCL4L1 CCL5 CCL7 CCL8 CCM2 CCN2 CCN3 CCN4 CCNH CCS CCT5 CD109 CD14 CD160 CD163 CD177 CD200 CD200R1 CD209 CD248 CD274 CD300A CD300C CD300E CD33 CD36 CD4 CD40 CD46 CD48 CD55 CD58 CD59 CD5L CD68 CD7 CD72 CDCP1 CDH11 CDH17 CDH5 CDHR5 CDKN1B CDNF CDON CEACAM8 CELA2A CEMIP2 CERT1 CES1 CETN3 CFB CFD CFH CFHR1 CFHR2 CFHR3 CFHR4 CFHR5 CFL2 CGB3 CHAD CHGA CHGB CHI3L1 CHI3L2 CHIT1 CHL1 CHMP2A CHMP2B CHRD CHRDL2 CHST1 CHST11 CHST12 CHST15 CHST4 CHST9 CILP2 CINP CKM CKMT1A CKMT2 CLEC11A CLEC12A CLEC1B CLEC3B CLEC4C CLEC4G CLIC1 CLIC4 CLINT1 CLMP CLN5 CLSTN2 CMBL CMPK1 CNDP1 CNN1 CNP CNPY3 CNRIP1 CNTFR CNTN1 CNTN4 CNTN5 CNTNAP2 COCH COL10A1 COL11A2 COL15A1 COL2A1 COL3A1 COL6A1 COL6A2 COL9A1 COLEC11 COLGALT1 COMP CP CPA4 CPB1 CPB2 CPM CPN2 CPOX CPXM1 CPZ CR1 CR2 CRABP2 CRADD CRAT CREB3L4 CREG1 CRELD1 CRHBP CRIPTO CRISP2 CRLF1 CRNN CROT CRP CRTAC1 CRTAM CRYBB1 CRYGD CRYZ CSF1 CSGALNACT2 CSK CSRP1 CST1 CST2 CST3 CST4 CST5 CST6 CST7 CSTB CTRB1 CTSA CTSB CTSC CTSD CTSF CTSL CTSO CTSS CTSV CX3CL1 CXCL1 CXCL10 CXCL11 CXCL12 CXCL2 CXCL5 CXCL6 CXCL8 CXCL9 CYB5A CYB5D2 CYB5R2 CYRIB CYTL1 DAPK2 DAPP1 DARS1 DARS2 DBI DBNL DCBLD2 DCLK1 DCN DCTD DCXR DDAH1 DDC DDOST DDT DDX6 DECR1 DECR2 DEF6 DEFA5 DEFB1 DKK1 DKK2 DKK3 DKKL1 DLD DLK2 DLL1 DLL4 DNAJA4 DNAJB1 DNAJB11 DNAJB12 DNAJB14 DNAJB4 DNAJB6 DNAJC10 DNAJC30 DOK2 DPEP1 DPEP2 DPP4 DPT DPY30 DSC2 DSCAM DSG2 DTD1 DTD2 DTYMK DUSP28 DUT DYNLL2 EBI3 ECH1 ECHS1 ECI1 ECI2 ECM1 EDDM3A EDIL3 EFEMP1 EFHD1 EFNA3 EFNA4 EFNB2 EFS EGF EGFLAM EGFR EHBP1 EIF1AD EIF4B EIF5A ELANE ELMO1 EMILIN3 ENDOU ENGASE ENO2 ENO3 ENPEP ENPP2 ENPP5 ENPP6 ENPP7 ENSA ENTPD1 ENTPD5 ENTPD6 EPB41 EPHA1 EPHA10 EPHA2 EPHA4 EPHA5 EPHB1 EPHB2 EPHB6 ERAP1 ERAP2 ERBB3 EREG ERLEC1 ERN1 ERO1B ESAM ESD ESM1 ESS2 ETFA EVA1C EVL F11 F13B F2R F3 F5 F7 FABP1 FABP2 FABP4 FAH FAHD1 FAIM FAM151A FAM162A FAM171B FAM177A1 FAM20A FAM20B FAM3B FAM3D FAP FAS FASN FBLN1 FBLN5 FBP1 FBP2 FCGR2A FCGR2B FCGR3A FCGR3B FCN1 FCN2 FCN3 FCRL1 FCRL3 FCRL4 FCRL6 FCRLB FER FERMT3 FGF2 FGF23 FGF7 FGFBP1 FGFR1 FGFR3 FGG FGL1 FGR FH FHIT FJX1 FKBP1B FKBP2 FKBP4 FKBP7 FLII FLRT2 FLRT3 FLT4 FMOD FN1 FOLH1 FOLR2 FOLR3 FOXO3 FREM2 FRZB FSHB FST FSTL1 FSTL3 FSTL4 FTCD FUT3 FUT5 FUT8 FYN G3BP1 GAA GABARAPL2 GALK1 GALNT13 GALNT16 GALNT3 GALP GAS1 GAS6 GATM GBP1 GBP2 GC GCA GCDH GCKR GCLM GDF15 GDI2 GFER GFRA1 GFRA2 GFRAL GGA1 GGA3 GGH GGPS1 GHR GHRL GKN2 GLCE GLIPR1 GLIPR2 GLO1 GLRX GLRX3 GLTPD2 GLYAT GM2A GMFG GMPR GMPR2 GNGT2 GNLY GNMT GNPDA1 GNPTG GNRH2 GOLM2 GP1BA GP5 GP6 GPC1 GPCPD1 GPD1 GPT GPX1 GPX7 GRAMD1C GRAP2 GRB2 GREM1 GREM2 GRHPR GRN GRPEL1 GSK3A GSS GSTA1 GSTO1 GSTP1 GSTT2B GSTZ1 GUCA2B GUK1 GUSB GXYLT1 GZMB GZMK GZMM H6PD HADH HAGH HAPLN1 HAPLN4 HARS1 HAVCR1 HAVCR2 HBQ1 HBZ HDAC2 HDGF HDHD2 HDHD3 HEBP1 HEXB HEXIM1 HEXIM2 HGD HGF HGFAC HHIP HIBCH HINT1 HJV HK2 HK3 HLA-DQA2 HMBS HOMER2 HP HPGDS HPSE HPX HRG HS3ST3B1 HS6ST1 HS6ST3 HSD17B14 HSF1 HSP90B1 HSPA13 HSPA1A HSPA1L HSPB1 HSPG2 HSPH1 HTATIP2 HTN3 HTRA1 HYAL1 IBSP ICAM1 ICAM4 ICAM5 IDH1 IDI2 IDO1 IDUA IFI16 IFIT3 IFNAR1 IFNGR2 IFNL3 IFNLR1 IGDCC4 IGF1R IGF2R IGFALS IGFBP2 IGFBP3 IGFBP4 IGFBP6 IGFBP7 IGFLR1 IGLL1 IGLON5 IGSF3 IGSF8 IHH IL10RB IL11RA IL12B IL12RB1 IL12RB2 IL15RA IL16 IL17B IL17RB IL18 IL18BP IL18R1 IL18RAP IL1R1 IL1R2 IL1RAP IL1RN IL22 IL22RA2 IL23R IL27RA IL2RA IL2RB IL33R IL36R IL5RA IL6R IL6ST IL7 IL7R IL9 IMPA1 IMPDH1 INHBA INHBB INPP5B INSL5 INSR IRAG1 IRAK4 IRF3 ISG15 ISOC1 ITGA2 ITIH1 ITIH2 ITIH3 ITIH4 ITLN1 ITPA ITPKA IVD JAG1 JAM3 JUND KCNAB2 KDR KIAA1549L KIAA2013 KIFBP KITLG KL KLB KLK10 KLK11 KLK12 KLK13 KLK14 KLK15 KLK3 KLK6 KLK8 KNG1 KPNA6 KREMEN1 KRT1 KRT20 KRT5 KYAT3 KYNU LAG3 LAMA2 LAMC2 LANCL2 LAP3 LARGE1 LAYN LBP LCN1 LCN2 LCT LDHA LDHB LDLRAP1 LEFTY2 LEPR LGALS2 LGALS3 LGALS4 LGALS9 LGALSL LGMN LGR4 LGR5 LHB LIFR LILRA2 LILRA3 LILRA4 LILRA5 LILRB1 LILRB3 LILRB5 LIMA1 LIN7B LINGO1 LINGO3 LIPN LMAN2 LMAN2L LMNB1 LOXL3 LPA LPO LRIG1 LRIG3 LRP10 LRP11 LRP12 LRP4 LRP8 LRPAP1 LRRC15 LRRC32 LRRN1 LRRTM2 LRRTM4 LSAMP LTA4H LTBP4 LTF LUM LY75 LY86 LYN LYPD3 LYPLAL1 LYVE1 LYZ LZIC MAD1L1 MAGI2 MAN1A2 MAN1C1 MAN2B2 MANF MANSC1 MAP1LC3A MAP1LC3B MAP2K1 MAPK12 MAPK13 MAPK14 MAPK3 MAPK8 MAPKAPK2 MAPRE1 MARK3 MASP1 MATN2 MATN3 MATN4 MAX MBL2 MCAM MCEE MCEMP1 MDGA1 MDH1 MDH2 MDK MESD METAP1 METTL24 MFAP2 MFAP4 MFGE8 MFNG MGAT1 MGAT2 MGAT4C MGP MIA MICA MICB MIF MINPP1 MLN MLYCD MMAB MMP1 MMP12 MMP16 MMP2 MMP3 MMP7 MMP8 MMP9 MPG MPIG6B MPL MPPED2 MRC1 MRC2 MSMB MSMP MST1 MTHFD1 MTHFS MTHFSD MTIF3 MTMR6 MTPAP MTRF1L MUC16 MX1 MXRA7 MXRA8 MYBPC1 MYDGF MYOC MYOM2 MYORG MYZAP NAAA NADK NAE1 NAGK NAGLU NAGPA NANS NAP1L4 NAPA NAPG NAXE NBL1 NCAM1 NCAM2 NCAN NCK2 NCR1 NCR3 NDE1 NDNF NDST1 NECTIN2 NECTIN4 NEGR1 NEK7 NELL1 NEO1 NETO1 NFASC NFKB1 NFU1 NHEJ1 NID1 NID2 NISCH NIT2 NLGN1 NMB NME2 NME4 NMI NMRAL1 NMRK1 NNMT NOG NOTCH1 NOTCH3 NOTUM NPDC1 NPL NPNT NPPA NPPB NPTX1 NPTX2 NPTXR NPW NQO1 NRP1 NRP2 NRXN3 NSFL1C NT5C NT5C2 NT5C3A NT5C3B NT5DC3 NT5E NT5M NTF3 NTM NTN1 NTN4 NTNG1 NTRK2 NTRK3 NUCB1 NUDCD3 NUDT12 NUDT2 NUDT5 NUDT9 OAF OAS1 OBP2B OGN OLA1 OLFM1 OLFM2 OLFM3 OLFML3 OLR1 OMD OMG OPRPN ORM1 OSCAR OSMR OVCA2 OXT P4HB PAICS PAK4 PAM PAPPA PARK7 PARVA PATE4 PC PCBD1 PCDH10 PCDH9 PCK1 PCNP PCOLCE PCOLCE2 PCSK1 PCSK2 PCSK7 PCSK9 PCYOX1 PDAP1 PDCD1LG2 PDCD5 PDCD6IP PDE3A PDE5A PDGFC PDGFD PDGFRA PDGFRB PDGFRL PDHX PDIA3 PDIA5 PDK2 PDLIM1 PDLIM4 PEAR1 PECR PENK PF4 PF4V1 PFKM PGAM2 PGD PGF PGLS PGLYRP2 PGLYRP3 PGM1 PGP PHPT1 PI3 PIANP PIGR PIK3CA PILRA PIP PIP4K2A PKDCC PKP2 PLA2G2A PLA2R1 PLAAT2 PLAUR PLCG1 PLCG2 PLD3 PLEK PLEKHA1 PLEKHA7 PLOD2 PLTP PLXDC2 PLXNA1 PLXNA4 PLXNB2 PLXND1 PMEL PMM2 PNKP PNLIPRP1 PNLIPRP2 PNP POFUT1 POFUT3 POGLUT1 POLI POLM POMGNT2 POR POSTN PPA1 PPA2 PPCS PPFIA1 PPIC PPID PPIE PPIL1 PPM1A PPME1 PPP1R14A PPP1R1A PPP3CA PPT1 PRCP PRDX1 PRDX3 PRDX6 PREP PRG3 PRKCA PRKCB PRKCSH PROC PROK2 PROS1 PRPSAP1 PRPSAP2 PRSS2 PRSS22 PRSS27 PRSS3 PRSS57 PRSS8 PRTN3 PRXL2A PSAP PSAPL1 PSAT1 PSG1 PSG3 PSG5 PSG9 PSMB1 PSMB4 PSMD9 PSME1 PSME2 PTEN PTGDS PTGES2 PTGFRN PTGR1 PTGR3 PTHLH PTK7 PTPN9 PTPRJ PTPRS PTPRU PTX3 PXDN PYGL PYY PZP QDPR QPCT QPCTL QSOX1 QSOX2 RAB1A RAB21 RAB22A RAB31 RAB5A RAB6B RAC1 RAD1 RAD23B RAP1GDS1 RARRES1 RARRES2 RBM17 RBP1 RBP4 RBP5 RBP7 RCN1 RDX REG1A REG1B REG3A REG3G REG4 RELT REN RET REXO2 RFESD RFK RGMA RGMB RGS18 RHOC RIDA RIGI RIPK2 RMDN1 RNASE1 RNASE2 RNASE3 RNASE4 RNASET2 RNPEP ROBO1 ROBO2 ROR1 ROR2 RPE RPIA RPN1 RPS6KA1 RRAS2 RRM1 RRM2B RSPO1 RSPO3 RSPO4 RTN4IP1 RTN4R RTP4 S100A12 S100A14 S100A16 S100A4 S100A6 S100A7 S100A9 SAA1 SAA2 SAA4 SAR1A SARS2 SAT2 SBDS SCARA5 SCARF1 SCARF2 SCG3 SCO2 SCUBE1 SCUBE3 SDCBP2 SDF2 SDF2L1 SDSL SELE SELENOM SELENOW SELL SELP SELPLG SEMA3E SEMA3G SEMA4A SEMA4D SEMA5A SEMA6A SEMA6B SEMA7A SEPSECS SERPINA1 SERPINA10 SERPINA12 SERPINA3 SERPINA4 SERPINA5 SERPINA9 SERPINB1 SERPINB13 SERPINB5 SERPINB8 SERPINE1 SERPINE2 SERPINF1 SERPINF2 SERPING1 SERPINH1 SEZ6L SF3B4 SFRP4 SFTPB SFTPD SH3BGRL2 SH3BGRL3 SH3GLB2 SHANK3 SHBG SHC1 SHMT1 SIAE SIGLEC12 SIGLEC14 SIGLEC15 SIGLEC5 SIGLEC6 SIGLEC7 SIGLEC9 SIRPA SIRPB1 SIRPG SIRT3 SLAMF1 SLAMF6 SLAMF7 SLIT2 SLITRK1 SLITRK3 SLITRK5 SLITRK6 SMAD1 SMAD2 SMAP1 SMOC1 SMOC2 SMPD1 SMPDL3A SMTN SNAP29 SNCA SNPH SNTB1 SNUPN SNX1 SOD3 SORCS1 SORD SPARC SPARCL1 SPATA20 SPHK1 SPHK2 SPINK1 SPINK2 SPINK4 SPINK5 SPINK6 SPINK7 SPINT1 SPINT3 SPOCK2 SPOCK3 SPON1 SPON2 SRA1 SRGN SRI SRL ST13 ST3GAL1 ST3GAL6 STAMBP STAMBPL1 STARD5 STAT3 STAT6 STC1 STIM1 STMN1 STX7 STX8 SULT1A3 SULT1C2 SULT2A1 SUMO3 SV2A SVEP1 SWAP70 SYK SYT11 TAC1 TAFA5 TAGLN TAGLN2 TALDO1 TAPBP TAPBPL TARS1 TAX1BP3 TBCB TBCE TBL2 TCEA2 TCL1A TCN1 TCN2 TEC TEK TEPSIN TES TESC TF TFF1 TFF2 TFPI2 TFRC TGFB1 TGFBI TGM3 TGM4 THBD THBS2 THBS4 THG1L THSD1 THYN1 TIE1 TIGIT TIMD4 TIMP2 TIMP4 TINAGL1 TIRAP TK2 TLE5 TLL1 TLR1 TLR2 TLR4 TMEFF1 TMEM106A TMEM106B TMEM132A TMEM132B TMEM132C TMEM132D TMEM190 TMEM9 TMPO TNC TNFAIP3 TNFAIP6 TNFRSF10B TNFRSF10D TNFRSF11A TNFRSF11B TNFRSF17 TNFRSF19 TNFRSF1A TNFRSF1B TNFRSF21 TNFSF11 TNFSF12 TNFSF14 TNFSF15 TNFSF8 TNR TNXB TOLLIP TP53I3 TPI1 TPP1 TPSB2 TPST1 TPST2 TPT1 TRABD2A TRDMT1 TREM1 TREML1 TREML2 TRIL TRIM3 TSG101 TSSC4 TSTD1 TTL TWSG1 TXNDC12 TXNDC15 TXNL4B TXNRD1 TYMP TYRO3 UBE2F UBE2I UBE2K UBLCP1 UBXN2B UCMA UGDH UGT1A1 UGT1A6 ULBP3 ULK3 UNC45A UNC5B UNC5C UNC5D UROD UROS USP15 USP8 UST UXS1 VARS1 VASN VAT1 VAV1 VCAM1 VEGFA VEGFC VIM VIT VNN2 VOPP1 VPS26A VPS4A VSIR VTA1 VTI1B VTN VWA2 VWC2 VWF WARS1 WFDC1 WFDC2 WFDC5 WFIKKN1 WFIKKN2 WIF1 WWOX XCL2 XPNPEP1 XRCC4 XXYLT1 YWHAB YWHAG YWHAH ZG16 ZG16B ZYX

Column: DataSheet_1.xlsx-Supplementary_Table_1-2-Supplementary_Table_1-2_Phenome_Wide_MR_result_oftop_six_circulating_plasma_proteins
Genes (6): AIF1 ATF6B COL11A2 HSPA1L MAPK14 MICA
